Paper: PMC8818189
Source: Rummagene, which extracts columns of genes from supplementary tables. Genes are given as human symbols even where the study used another organism, and not in the table's order.

Column: 12967_2022_3276_MOESM1_ESM.docx-1-Primary_antibodies
Caption: at room temperature for half an hour, incubated with the primary antibodies (Additional file **1**)  Additional file 1: Table S1. Inhibitors and stimulant used in this research. Table S2. Primary antibodies and its dilutions used for western blotting, immunohistochemical, immunofluorescence staining
Genes (6): SMAD3, POU5F1, ZEB1, PROM1, SOX2, ACTB
